Gene lists read by software from the paper's tables and supplementary files (Rummagene). Names were converted to human gene symbols, whatever the organism studied; row order is not kept.

Genes (24): AOX1, ARHGEF16, ARID2, BRINP3, FAR1, FBN1, FNDC1, GLRA1, HHIP, HOXB9, JMJD8, NLRP3, PCSK6, PLAU, RAF1, RING1, RNF40, TBP, TIAL1, TOM1, XYLB, ZEB1, ZNF618, ZNF665
Column: jmg-62-7.nxml-Table_1-Gene

Genes (84): ACTN4, ALKBH2, ANKMY2, AOX1, ARHGEF16, ARID2, ARRDC4, ATOH7, B3GNT2, BORA, BRD8, BRINP3, CDCA4, DDX60L, ESYT1, FAM107B, FAR1, FBN1, FNDC1, FOXM1, GALNT6, GLRA1, GNB5, GPR179, GSX2, GTPBP1, HCFC1R1, HHIP, HMGCR, HOXB9, IL7, IZUMO4, JMJD8, KRCC1, LEF1, LENG8, LPXN, LXN, MAT2B, ME2, MFSD6L, MRPL14, MYBPC3, NAA20, NAT10, NCKAP1, NLRP3, NUDC, PARS2, PCSK6, PDZD8, PFKL, PLAU, PTPN5, RAF1, RING1, RNF170, RNF40, SH3GL3, SH3TC1, SIRPG, SLX4, SNTB2, SPAM1, STX19, SYNGR4, TBP, TIAL1, TMCO2, TMEM143, TMEM229B, TOM1, UGT3A1, XYLB, YIPF4, ZEB1, ZGLP1, ZNF215, ZNF222, ZNF586, ZNF618, ZNF665, ZNF689, ZNF776
Column: jmg-62-7-s006.xlsx-Table_S4-Table_S4_Full_list_of_enriched_genes_from_both_burden_analysis; jmg-62-7-s006.xlsx-Table_S5-Table_S5_Function_and_phenotypes_of_the_enriched_genes; jmg-62-7-s006.xlsx-Table_S5-Unnamed_11

Genes (11): ARHGEF16, ARID2, BRINP3, FBN1, FNDC1, GLRA1, JMJD8, NLRP3, TOM1, ZNF618, ZNF665
Column: jmg-62-7-s006.xlsx-Table_S6-Unnamed_4

Paper: PMC12187536
